Paper: PMC7374629
Source: Rummagene, which extracts columns of genes from supplementary tables. Genes are given as human symbols even where the study used another organism, and not in the table's order.

Column: 41598_2020_68745_MOESM3_ESM.xlsx-Neurogenesis_regulation-Gene_Symbol
Caption: neurogenesis and angiogenesis related genes in the Gene Ontology (GO) categories (Fig. 6A, Table **S2**)  Supplementary Information 3
Genes (80): AGT, ALCAM, APBB2, BMPR1B, CAV2, CDH4, CDK6, CDKN2C, CNTNAP2, CXCL12, DCDC2, DLX1, DLX2, DOCK7, DSCAM, EDN3, EFHD1, EFNA1, EGR2, EN1, EN2, EPHA2, FEZ2, FGF5, GATA2, GDNF, HES5, HGF, IL6, KCNMA1, KLF7, LAMB1, LIF, MDGA1, MET, METRN, MMP14, NEDD4, NF2, NGF, NPTN, NR2F1, NRG1, NRP1, NTM, NTN4, NTRK1, PAFAH1B1, PAX3, PIP5K1C, PLP1, PLXNA3, PRDM8, PTPRM, RAC1, RHOC, RTN4, RTN4RL1, S100A6, SEMA4F, SEMA5A, SERPINF1, SHH, SIX1, SLIT2, SLIT3, SRF, TACC1, TGFB1, TGFB2, TIMP2, TNFRSF12A, TRAF6, TTL, TWIST1, UNC5C, VEGFA, VEGFC, WNT2, YWHAG

Column: 41598_2020_68745_MOESM3_ESM.xlsx-Angiogenesis_regulation-Gene_Symbol
Caption: neurogenesis and angiogenesis related genes in the Gene Ontology (GO) categories (Fig. 6A, Table **S2**)  Supplementary Information 3
Genes (45): ACVR1, ACVRL1, ANGPT1, ANGPT2, ANPEP, ARHGAP22, ARHGAP24, B4GALT1, CASP8, CCN1, CCN2, COL15A1, CSPG4, CXCL12, CXCL8, EDN1, EDNRA, ELK3, ENG, ENPEP, EPAS1, EREG, FOXC2, HIF1A, KLF5, MMP14, MYH9, NRP1, PLXND1, ROBO4, RTN4, SEMA5A, SHB, SHH, SOX18, SRF, TBX1, TGFB2, TGFBR2, THBS1, TNFRSF12A, TYMP, VEGFA, VEGFB, VEGFC

Column: 41598_2020_68745_MOESM2_ESM.xlsx-Primers-Gene
Caption: real-time PCR system (Applied Biosystems, Waltham, MA, USA). Primer sequences are listed in Table **S1**  Supplementary Information 2
Genes (10): ANGPT1, ANGPT2, CD44, NGF, NRG1, NT5E, THY1, TRAF6, VEGFA, VEGFB
